Paper: PMC5744663
Source: Rummagene, which extracts columns of genes from supplementary tables. Genes are given as human symbols even where the study used another organism, and not in the table's order.

Column: v1.xml-Table_4-Pooled_cartilage_from_medial_side_tibial_femoral
Genes (6): MMP1 ACAN COL2A1 MMP3 ADAMTS5 MMP13
